Paper: PMC6336207
Gene lists read by software from the paper's tables and supplementary files (Rummagene). Names were converted to human gene symbols, whatever the organism studied; row order is not kept.

Column: iovs-59-15-53_s04.xlsx-Supplementary_TableS4-UBA5
Caption: gene pairs were characterized as cataract genes, accounting for 6% of all coexpressed genes (**Supplementary Table S4**)  Click here for additional data file
Genes (35): CEP57, ENTPD1, HARS1, USB1, ATP7B, FANCD2, NACC1, COL4A4, COL4A1, COL4A6, NSUN2, CRYBB1, ETFB, GJB4, ARVCF, IFT80, PMPCA, COMT, ETFDH, PQBP1, COL4A5, MTHFR, ABHD12, ATP6V1B2, ESCO2, BAP1, LIG4, RECQL4, CSPP1, SUFU, COL4A3, CRYBA4, TRAPPC11, PARN, MAD2L2
